Gene lists read by software from the paper's tables and supplementary files (Rummagene). Names were converted to human gene symbols, whatever the organism studied; row order is not kept.

Genes (36): AFDN AR ARHGAP26 ASXL1 BAP1 BCL11A BRAF BRD3 CACNA1D CCDC6 CLTC CNTRL CSF1R ELF3 ERBB3 ETNK1 IKBKB KDM6A KLF4 KMT2D LARP4B NACA NBEA NIN PCBP1 POLQ PTEN PTK6 RPN1 SETBP1 SETD1B SPECC1 TCF12 TP53 VAV1 WNK2
Column: pnas.2114024119.sd07.xlsx-Dataset_S7-Unnamed_7

Genes (501): A1CF ABI1 ABL1 ABL2 ACSL3 ACSL6 ACVR2A AFDN AFF1 AFF3 AFF4 AKAP9 AKT1 AKT3 ALK AMER1 ANK1 APC AR ARAF ARHGAP26 ARHGAP5 ARHGEF10L ARHGEF12 ARID1A ARID1B ARID2 ARNT ASPSCR1 ASXL1 ASXL2 ATM ATP1A1 ATR ATRX AXIN1 AXIN2 B2M BAP1 BARD1 BAX BAZ1A BCL10 BCL11A BCL11B BCL2 BCL3 BCL6 BCL9 BCL9L BCOR BCORL1 BIRC3 BIRC6 BLM BMP5 BMPR1A BRAF BRCA1 BRCA2 BRD3 BRD4 BRIP1 BTG1 BUB1B CACNA1D CALR CAMTA1 CANT1 CARD11 CARS1 CASP8 CASP9 CBFB CBL CBLB CBLC CCDC6 CCND2 CCND3 CD274 CD28 CD74 CD79A CDC73 CDH1 CDH10 CDH11 CDH17 CDK12 CDK6 CDKN1A CDKN1B CDKN2A CDX2 CEBPA CEP89 CHCHD7 CHD2 CHD4 CIC CIITA CLIP1 CLTC CLTCL1 CNOT3 CNTNAP2 CNTRL COL1A1 COL2A1 COL3A1 CPEB3 CREB3L1 CREBBP CRTC1 CRTC3 CSF1R CSF3R CSMD3 CTCF CTNNA2 CTNNB1 CTNND1 CTNND2 CUL3 CUX1 CXCR4 CYLD CYP2C8 DAXX DCC DCTN1 DDB2 DDX10 DDX3X DDX5 DDX6 DEK DGCR8 DICER1 DNAJB1 DNM2 DNMT3A DROSHA ECT2L EED EGFR EIF3E EIF4A2 ELF3 ELF4 ELK4 ELL ELN EML4 EP300 EPHA7 EPS15 ERBB3 ERBB4 ERC1 ERCC4 ERG ESR1 ETNK1 ETV1 ETV4 ETV5 ETV6 EWSR1 EXT2 EZH2 EZR FAM135B FAM47C FANCD2 FANCE FAS FAT1 FAT3 FAT4 FBXO11 FBXW7 FES FEV FGFR1 FHIT FIP1L1 FKBP9 FLCN FLNA FLT3 FLT4 FNBP1 FOXA1 FOXL2 FOXO1 FOXP1 FUBP1 FUS GAS7 GATA1 GATA2 GATA3 GLI1 GMPS GNAS GOLGA5 GOPC GPC5 GPHN GRIN2A H3-3A H3C2 HERPUD1 HEY1 HIF1A HLA-A HLF HMGA2 HNF1A HNRNPA2B1 HOOK3 HOXA11 HOXD11 HRAS HSP90AA1 HSP90AB1 ID3 IDH2 IL21R IL6ST IL7R IRF4 IRS4 ITGAV JAK1 JAK2 JAK3 KAT6A KAT6B KAT7 KDM5A KDM5C KDM6A KDR KEAP1 KIAA1549 KIF5B KIT KLF4 KLF6 KMT2A KMT2C KMT2D KNL1 KTN1 LARP4B LATS1 LATS2 LEF1 LIFR LMNA LPP LRIG3 LRP1B LSM14A LYL1 LZTR1 MACC1 MAF MAP2K1 MAP2K2 MAP2K4 MAP3K1 MAP3K13 MB21D2 MECOM MED12 MEN1 MET MITF MLH1 MLLT10 MLLT3 MLLT6 MN1 MNX1 MRTFA MSH2 MSH6 MSN MTOR MUC1 MUC16 MUC4 MYB MYCN MYH11 MYH9 MYO5A N4BP2 NAB2 NACA NBEA NBN NCOA1 NCOA2 NCOR1 NCOR2 NDRG1 NF1 NF2 NFATC2 NFE2L2 NFIB NFKB2 NFKBIE NIN NKX2-1 NONO NOTCH1 NOTCH2 NPM1 NR4A3 NRAS NRG1 NSD1 NSD2 NT5C2 NUMA1 NUP214 NUP98 NUTM1 OLIG2 P2RY8 PALB2 PAX5 PBRM1 PCBP1 PCM1 PDE4DIP PDGFB PDGFRA PER1 PHF6 PIK3CA PIK3CB PIK3R1 PIM1 PLAG1 PLCG1 PML PMS1 PMS2 POLE POLG POLQ POT1 POU2AF1 PPFIBP1 PPM1D PRCC PRDM1 PRDM16 PRDM2 PREX2 PRKACA PRKAR1A PRKCB PRPF40B PRRX1 PSIP1 PTCH1 PTEN PTK6 PTPN11 PTPN13 PTPRB PTPRC PTPRD PTPRK PTPRT PWWP2A QKI RABEP1 RAC1 RAD17 RAD21 RAD51B RAF1 RANBP2 RARA RB1 RBM10 RBM15 RECQL4 RET RGPD3 RGS7 RHOA RHOH RNF213 RNF43 ROBO2 ROS1 RPL22 RPL5 RUNX1 RUNX1T1 SALL4 SBDS SDHA SDHC SETBP1 SETD1B SETD2 SETDB1 SF3B1 SFPQ SFRP4 SGK1 SH2B3 SHTN1 SLC34A2 SMAD3 SMAD4 SMARCA4 SMARCB1 SMARCD1 SMARCE1 SMO SND1 SNX29 SOCS1 SOX2 SPECC1 SPEN SRC SRGAP3 SRSF2 SRSF3 STAG1 STAG2 STAT3 STAT5B STIL STK11 STRN SUFU SUZ12 SYK TAF15 TBL1XR1 TBX3 TCF12 TCF3 TCF7L2 TENT5C TET1 TET2 TFE3 TGFBR2 THRAP3 TLX1 TMPRSS2 TNC TNFAIP3 TNFRSF14 TP53 TPM4 TPR TRAF7 TRIM24 TRIM27 TRIM33 TRIP11 TRRAP TSC1 TSC2 TSHR UBR5 USP44 USP6 VHL WAS WDCP WNK2 WRN WWTR1 XPA XPO1 ZBTB16 ZCCHC8 ZEB1 ZFHX3 ZMYM2 ZMYM3 ZNF521 ZNRF3 ZRSR2
Column: pnas.2114024119.sd08.xlsx-Dataset_S8-Unnamed_7

Paper: PMC8795545
